Gene lists read by software from the paper's tables and supplementary files (Rummagene). Names were converted to human gene symbols, whatever the organism studied; row order is not kept.

Genes (7): CMA1 CPA3 CTSC CTSG TPSAB1 TPSD1 TPSG1
Column: v1.xml-Table_3-Gene

Paper: PMC4636979
